Paper: PMC6116003
Gene lists read by software from the paper's tables and supplementary files (Rummagene). Names were converted to human gene symbols, whatever the organism studied; row order is not kept.

Column: cancers-10-00241.nxml--Marker
Caption: The population that is more stem-like will initiate tumors from significantly fewer cells [60]. **Table 1**  Putative Ovarian Cancer Stem Cell MarkersCD24CD44cKit/CD117PROM1/CD133ALDH1ROR1SOX2NANOGPOU5F1/OCT4MYCEpCAMMDR1/ABCB1ABCG2
Genes (8): ABCG2, ALDH1A1, CD24, CD44, MYC, NANOG, ROR1, SOX2
